Paper: PMC11562314
Gene lists read by software from the paper's tables and supplementary files (Rummagene). Names were converted to human gene symbols, whatever the organism studied; row order is not kept.

Column: 12864_2024_Article_11021.nxml-Table_1-Gene_symbol
Genes (17): ABTB2, DHX29, DSPP, DUSP5, GCNT3, IGFALS, IRAG1, MYCBP2, NCKAP1, NNT, NRXN1, ROCK2, RTN4, SLC44A2, STX16, TOPAZ1, TTK

Column: 12864_2024_11021_MOESM2_ESM.docx-0-Gene_symbol_or_Ensembl_ID
Genes (179): ABCD1, ACADL, ADGRB3, ADGRV1, AGAP2, AGAP3, ALB, ALS2, ANGEL2, AP5B1, APBB2, APOB, APPL2, ARHGAP23, ARHGEF17, ASCC3, ASPM, ATP8B3, AZGP1, BLTP1, BRWD1, C1QA, C5, CACNA1A, CACNA1B, CACNA1F, CAPN14, CASD1, CC2D2A, CCDC8, CCDC97, CDAN1, CEP104, CEP170B, CIC, CKLF, CNOT12, COL12A1, COL18A1, COL6A5, CRYBG1, CTC1, DAP, DENND5B, DGCR8, DIAPH2, DIP2A, DKK4, DMRTA1, DNAH11, DNAH12, DNAH8, DNAJB1, DNAJC13, DOCK4, DPPA2, DST, DYNC1H1, ENPEP, EP400, EPHA1, EPHA2, ERC1, F10, FAT4, FBN1, FBN2, FBXL19, FGG, FN3KRP, FRMPD3, GABBR1, H6PD, HABP4, HCN4, HHIP, HNRNPH1, HUWE1, INKA1, INTS2, INTS3, INTS6, ITGAE, ITGB4, JAKMIP3, JRKL, KHDC3L, KIF2A, KIN, LRIG3, LRP2, LTBP2, MAP3K5, MARCHF6, MDC1, MICAL2, MRC2, MRPL30, MUC2, MYH3, MYH7, MYO16, MYRFL, MYT1L, NDOR1, NEBL, NEDD4L, NPY2R, NRM, NRXN1, OR10K1, OSGIN1, OXR1, PARD3B, PARP11, PCDH15, PDGFRB, PFAS, PGLYRP2, PPP1R13B, PPP6R3, PRDX1, PRICKLE2, PROC, PRR14L, PTCHD1, PTPRF, PTPRQ, RBM46, RELCH, RELN, RFX6, RNF38, RPGRIP1L, RSPH10B, RYR1, SCAF11, SCIN, SCYL2, SEMA4B, SHLD2, SKIL, SLC13A1, SLC26A5, SLC26A7, SMG8, SNAP29, SNX31, SOS2, SPAG11B, SPAG7, SPTY2D1, SRRM2, SS18L2, STK31, STK32A, SYCP1, SYCP2, SYNE2, SZT2, TMEM245, TMEM70, TMEM8B, TNRC18, TRAF4, TRIP12, TRPV1, UBR4, UGGT1, UMPS, USP44, VLDLR, VNN1, VPS13B, VPS13D, ZBTB1, ZDHHC20, ZFYVE1, ZNF770

Column: 12864_2024_11021_MOESM3_ESM.docx-0-Gene_symbol_or_Ensembl_ID
Genes (45): A2M, ABCB5, B2M, BCL2L2, BNIP1, BRPF1, BST1, C1R, CARNS1, CAT, CNTROB, COL6A1, CSMD2, CUX1, EPB41L1, FGG, GMPPB, HAL, HERC6, HP, HTRA2, KIF1A, KRT2, LNPK, LRBA, MAN2C1, MAP2K7, MMP11, NDST3, NECTIN1, NPHP1, OR51M1, PDE11A, PRDM2, PTPRC, RPS6KA6, SLC7A2, SYN1, TBCK, UBQLN3, USP5, VWF, ZDHHC8, ZNF200, ZNF345

Column: 12864_2024_11021_MOESM6_ESM.docx-0-Gene_symbol_or_Ensembl_ID
Genes (132): ABCB5, ABTB2, AFG2A, AFM, AKR1B10, ALB, APC2, APOA1, APOC3, ATP2B2, C1QB, C3, C4BPA, C9, CCDC14, CD5L, CFB, CFH, CILK1, CIMAP1A, CLU, COL28A1, COL9A2, COMP, CPD, DHX29, DNAAF9, DNAH3, DNAH7, DOC2B, DSPP, DUSP5, EDRF1, EFNA3, EPPK1, F13B, FBN3, FBXW8, FETUB, FGA, FGB, FGG, FMO5, FRAS1, GATA6, GC, GCNT3, GMIP, GSDMB, HBB, HIPK4, HSPD1, IGFALS, IGFLR1, IQSEC3, IRAG1, ITIH1, ITIH2, ITIH4, KCNQ3, KIF16B, KIF18A, KNG1, KRT1, KRT5, LAG3, LAMB3, LRP1, LRP12, MEPCE, MFN2, MFSD1, MRPL3, MSH5, MYCBP2, MYOD1, NCKAP1, NEB, NEIL3, NFX1, NMD3, NNT, NRXN1, OC90, OSBPL7, PAPLN, PHPT1, PI4KA, PIGR, PPM1B, PREX2, PROS1, R3HCC1, RBP4, RESF1, RGS7, RMDN3, RNASEH2C, ROCK2, ROS1, RTN4, SAR1A, SARNP, SBNO1, SCN2A, SDHAF1, SEC24B, SERPINA1, SH3PXD2A, SLC44A2, SPEG, SPOP, SPTBN4, STX16, TDRD9, TGFB2, TIGD3, TLR2, TM6SF2, TNC, TNKS, TOMM70, TOPAZ1, TOPBP1, TTK, TXNDC11, UNC13A, USH2A, VAMP4, VTN, ZFTA, ZZEF1

Column: 12864_2024_11021_MOESM7_ESM.xlsx-B_String_network_coordinates-node; 12864_2024_11021_MOESM7_ESM.xlsx-C_String_node_degrees-node
Genes (252): ABCD1, ACADL, ADGRB3, ADGRL1, ADGRV1, ADRA1A, AFM, AGAP2, AGAP3, AKR1B10, ALB, ALS2, ANGEL2, AP5B1, APBB2, APOA1, APOB, APOC3, APPL2, ARHGAP23, ARHGEF17, ASCC3, ASPM, ATP2B2, ATP8B3, AZGP1, BLTP1, BRWD1, C1QA, C1QC, C4BPA, C5, C9, CACNA1A, CACNA1B, CACNA1F, CAPN14, CASD1, CC2D2A, CCDC8, CCDC97, CDAN1, CEP104, CEP170B, CIC, CILK1, CKLF, CNOT12, COL12A1, COL18A1, COL28A1, COL6A5, CPD, CRYBG1, CTC1, CXADR, DAP, DENND5B, DGCR8, DIAPH2, DIP2A, DKK4, DMRTA1, DNAH11, DNAH12, DNAH7, DNAH8, DNAJB1, DNAJC13, DOC2B, DOCK4, DPPA2, DSPP, DYNC1H1, EDRF1, EFNA3, ENPEP, EP400, EPHA1, EPHA2, ERC1, F10, F13B, FAT4, FBN1, FBN2, FBN3, FBXL19, FETUB, FGB, FGG, FMO5, FN3KRP, FRMPD3, GABBR1, GC, GMIP, H6PD, HABP4, HCN4, HHIP, HNRNPH1, HUWE1, INKA1, INTS2, INTS3, INTS6, IQSEC3, IRAG1, ITGAE, ITGB4, ITIH1, JAKMIP3, JRKL, KCNJ5, KHDC3L, KIF16B, KIF2A, KIN, KNG1, KRT5, LAMB3, LIMS2, LRIG3, LRP12, LRP2, LTBP2, MAP3K5, MARCHF6, MDC1, MEPCE, MFN2, MICAL2, MINAR2, MRC2, MRPL30, MUC2, MYH3, MYH7, MYO16, MYRFL, MYT1L, NDOR1, NEBL, NECAB2, NEDD4L, NEIL3, NMD3, NNT, NPY2R, NRM, NRXN1, ODAD1, OR10K1, OSBPL7, OXR1, PAPLN, PARD3B, PARP11, PCDH15, PDGFRB, PFAS, PGLYRP2, PHPT1, PI4KA, PISD, PLIN5, PPP1R13B, PPP6R3, PRDX1, PREX2, PRICKLE2, PROC, PTCHD1, PTPRF, PTPRQ, RBM46, RELCH, RELN, RESF1, RFX6, RNF38, RPGRIP1L, RSPH10B, RTN1, RTN4, RYR1, SARNP, SCAF11, SCIN, SCYL2, SEC24B, SEMA4B, SERPINA1, SH3PXD2A, SHLD2, SKIL, SLC13A1, SLC26A5, SLC26A7, SLC44A2, SLC44A3, SMG8, SNAP29, SNX31, SOS2, SPAG11B, SPAG7, SPEG, SPOP, SPTBN4, SPTY2D1, SRRM2, SS18L2, STK31, STK32A, SYCP1, SYCP2, SYNE2, SZT2, TDRD9, TEK, TLR2, TMEM245, TMEM70, TMEM8B, TNC, TNRC18, TOPAZ1, TOPBP1, TRAF4, TRIP12, TRPV1, TTK, UBR4, UGGT1, UMPS, UNC13A, USP44, VAMP4, VEGFD, VLDLR, VNN1, VPS13B, VPS13D, VWF, ZBTB1, ZC2HC1A, ZDHHC20, ZFYVE1, ZNF770, ZZEF1

Column: 12864_2024_11021_MOESM7_ESM.xlsx-D_String_interactions-node1; 12864_2024_11021_MOESM7_ESM.xlsx-D_String_interactions-node2
Genes (176): ACADL, ADGRB3, ADGRL1, ADGRV1, AFM, AGAP2, ALB, ALS2, APOA1, APOB, APOC3, ARHGAP23, ARHGEF17, ASCC3, ASPM, ATP2B2, ATP8B3, AZGP1, BRWD1, C1QA, C1QC, C4BPA, C5, C9, CACNA1A, CACNA1B, CACNA1F, CAPN14, CASD1, CC2D2A, CDAN1, CEP104, CIC, CILK1, CNOT12, COL12A1, COL18A1, COL28A1, COL6A5, CPD, CTC1, CXADR, DENND5B, DNAH11, DNAH12, DNAH7, DNAH8, DNAJC13, DOCK4, DSPP, DYNC1H1, EFNA3, EP400, EPHA1, EPHA2, ERC1, F10, F13B, FAT4, FBN1, FBN2, FBN3, FETUB, FGB, FGG, FMO5, FRMPD3, GABBR1, GC, H6PD, HABP4, HCN4, HNRNPH1, HUWE1, INTS2, INTS3, INTS6, IQSEC3, ITGAE, ITGB4, ITIH1, KCNJ5, KHDC3L, KIF16B, KIF2A, KNG1, KRT5, LAMB3, LIMS2, LRIG3, LRP12, LRP2, LTBP2, MARCHF6, MDC1, MFN2, MICAL2, MYH3, MYH7, MYRFL, NDOR1, NEBL, NECAB2, NEDD4L, NEIL3, NMD3, NNT, NPY2R, NRXN1, ODAD1, OSBPL7, PAPLN, PARP11, PCDH15, PDGFRB, PFAS, PI4KA, PPP1R13B, PPP6R3, PRDX1, PREX2, PRICKLE2, PROC, PTCHD1, PTPRF, PTPRQ, RBM46, RELN, RPGRIP1L, RTN1, RTN4, RYR1, SARNP, SCAF11, SCIN, SEC24B, SERPINA1, SHLD2, SKIL, SLC13A1, SLC26A5, SLC26A7, SLC44A2, SLC44A3, SNAP29, SNX31, SOS2, SPTY2D1, SRRM2, STK31, SYCP1, SYCP2, SYNE2, TDRD9, TEK, TLR2, TMEM8B, TOPBP1, TRIP12, TRPV1, TTK, UBR4, UGGT1, UMPS, UNC13A, USP44, VAMP4, VEGFD, VLDLR, VNN1, VPS13B, VPS13D, VWF, ZBTB1, ZNF770, ZZEF1

Column: 12864_2024_11021_MOESM8_ESM.xlsx-B_String_network_coordinates-node; 12864_2024_11021_MOESM8_ESM.xlsx-C_String_node_degrees-node
Genes (114): A2M, ABCB5, ABTB2, AFG2A, ALB, APC2, B2M, BCL2L2, BNIP1, BRPF1, BST1, C1QB, C1R, C3, CARNS1, CAT, CCDC14, CD5L, CFB, CFH, CIMAP1A, CLU, CNTROB, COL6A1, COMP, CSMD2, CSTA, CUX1, DHX29, DNAH3, DUSP5, EPB41L1, EPPK1, FBXW8, FGA, FGB, FGG, FRAS1, GATA6, GCNT3, GMPPB, GSDMB, HAL, HBB, HERC6, HIPK4, HP, HTRA2, IGFALS, IGFLR1, ITIH2, ITIH4, KCNQ3, KIF18A, KIF1A, KRT1, KRT2, LAG3, LNPK, LRBA, LRP1, MAN2C1, MAP2K7, MFSD1, MMP11, MRPL3, MSH5, MYCBP2, MYOD1, NCKAP1, NDST3, NEB, NECTIN1, NFX1, NPHP1, OC90, OR51M1, OR7E24, PDE11A, PIGR, PPM1B, PRDM2, PROS1, PTPRC, R3HCC1, RBP4, RGS7, RMDN3, RNASEH2C, ROCK2, ROS1, RPS6KA6, SAR1A, SBNO1, SCN2A, SDHAF1, SLC7A2, SRPRA, SYN1, TBCK, TGFB2, TIGD3, TM6SF2, TNKS, TOMM70, TXNDC11, UBQLN3, USH2A, USP5, VTN, VWF, ZDHHC8, ZNF200, ZNF345

Column: 12864_2024_11021_MOESM8_ESM.xlsx-D_String_interactions-node1; 12864_2024_11021_MOESM8_ESM.xlsx-D_String_interactions-node2
Genes (51): A2M, ALB, B2M, BNIP1, C1QB, C1R, C3, CFB, CFH, CLU, COL6A1, COMP, DUSP5, FGA, FGB, FGG, GATA6, HBB, HP, HTRA2, ITIH2, ITIH4, KCNQ3, KIF18A, KIF1A, KRT1, KRT2, LAG3, LRP1, MAP2K7, MRPL3, MYOD1, NCKAP1, NEB, NPHP1, OR51M1, PIGR, PROS1, PTPRC, RBP4, ROCK2, SAR1A, SCN2A, SRPRA, SYN1, TGFB2, TOMM70, UBQLN3, USH2A, VTN, VWF
